Paper: PMC8799879
Gene lists read by software from the paper's tables and supplementary files (Rummagene). Names were converted to human gene symbols, whatever the organism studied; row order is not kept.

Column: main.nxml--Regulator
Caption: to TCRs, and is regulated by costimulatory or inhibitory signals, or an immunity checkpoint (**Table 2**)  Immune regulatory pairsCTLA-4PD-1BTLATIM3TIGHTLAG3CD40LOX40CD27CD28ICOS
Genes (9): BTLA CD27 CD28 CD40LG CTLA4 HAVCR2 ICOS LAG3 TNFRSF4
